Paper: PMC7463778
Gene lists read by software from the paper's tables and supplementary files (Rummagene). Names were converted to human gene symbols, whatever the organism studied; row order is not kept.

Column: cancers-12-02116.nxml--Factor
Caption: and adhesion are impaired, increasing their migratory behavior, invasiveness, and resistance to apoptosis [178] (**Table 7**)  Mechanisms of chemoresistance type 7 (MOC-7) to drugs used in the treatment of GACCell adhesion proteinsCD133CD44CD44/CD24CD44/EpCAMCD71CXCR4EnzymesALDH1Survival pathwaysHedgehogHER4HMMRLGR5miR-187miR-577TGF-β/ZEB2TGFBR2Transcription factorsNANOGP8SOX2
Genes (11): ALDH1A1 CD44 CXCR4 ERBB4 HMMR LGR5 NANOGP8 PROM1 SOX2 TFRC TGFBR2
